Source: Rummagene, which extracts columns of genes from supplementary tables. Genes are given as human symbols even where the study used another organism, and not in the table's order.

Genes (6): GPX1 GPX2 GPX3 GPX4 SELENOP TXNRD1
Column: 1471-2156-7-56.nxml--Gene
Caption: We determined two measures of sequence diversity at the 6 selenoprotein loci (Table **2**)  Sequence Diversity and Evolutionary Analysis of 6 Selenoprotein Loci Stratified by Estimated PopulationGPX1202486246GPX2204GPX3GPX4TXNRD1SEPP1

Paper: PMC1769511
